Paper: PMC7187356
Source: Rummagene, which extracts columns of genes from supplementary tables. Genes are given as human symbols even where the study used another organism, and not in the table's order.

Column: CEP-47-821-s001.docx-0-Primer
Caption: 480 System according to the manufacturer's instructions. The primer sequences are shown in Table **S1**  Click here for additional data file
Genes (8): BMP4, CYP11A1, CYP17A1, GAPDH, HPRT1, ID2, ID3, SULT2A1
